Gene lists read by software from the paper's tables and supplementary files (Rummagene). Names were converted to human gene symbols, whatever the organism studied; row order is not kept.

Genes (5): PBRM1, TP53, PIK3CA, PTEN, RB1
Column: nihms-1061137.nxml--PANCAN
Caption: potential cancer drivers although their roles in cancer development remain to be further studied. **Table 3**  Top five SGA-affected genes ranked according to attention weightSTK11PTENC9orf53CYLC2KEAP1

Paper: PMC6932864
